Paper: PMC12078925
Gene lists read by software from the paper's tables and supplementary files (Rummagene). Names were converted to human gene symbols, whatever the organism studied; row order is not kept.

Column: 10571_2025_Article_1546.nxml-Table_1-PRMT_Subtype
Genes (9): PRMT5, PRMT6, PRMT1, CARM1, PRMT8, PRMT9, PRMT7, PRMT2, PRMT3

Column: 10571_2025_Article_1546.nxml-Table_2-Members
Genes (8): PRMT5, PRMT7, PRMT2, CARM1, PRMT1, PRMT6, PRMT3, PRMT8
